Paper: PMC5886177
Gene lists read by software from the paper's tables and supplementary files (Rummagene). Names were converted to human gene symbols, whatever the organism studied; row order is not kept.

Column: ddy013.nxml--CFF_name; ddy013.nxml--Corrector
Caption: both quantity (twofold increase was considered significant), and surface localization of the defective proteins (**Table 2**)  CFTR corrector efficacy related to specific α-SG mutant expressed in cell modelsproteinC2C3C5C6C9C4C13C14C17C15VX809Glafenine
Genes (8): C2 C3 C4A C5 C6 C9 PLAC8 SUPT20H
